Paper: PMC10282606
Gene lists read by software from the paper's tables and supplementary files (Rummagene). Names were converted to human gene symbols, whatever the organism studied; row order is not kept.

Column: Data_Sheet_1.docx-1-Mammalian_homolog
Caption: assessed with a QuantStudio 6 instrument (Thermo Fisher). Primer sets were designed by NCBI/Primer-BLAST (**Supplementary Table 1**)  Click here for additional data file
Genes (14): ADORA2A, ARC, DLG1, DRD2, DRD5, DVL3, GRIN2D, HOMER2, KCNA1, NR4A2, RELB, RPL32, SLC1A2, SLC1A3
